Paper: PMC11183058
Source: Rummagene, which extracts columns of genes from supplementary tables. Genes are given as human symbols even where the study used another organism, and not in the table's order.

Column: 44318_2024_111_MOESM1_ESM.pdf-0-DDX5
Genes (11): XRN2 ILF3 SRPK1 DDX21 CHD4 RBM14 PARP1 SMARCA5 TOP1 SRSF7 HDAC1

Column: 44318_2024_111_MOESM1_ESM.pdf-0-HNRNPL
Genes (14): MBD3 RUVBL2 RBMX PDS5B ZNF189 HNRNPDL SAFB2 CRNKL1 PCMT1 PRPF31 RAN LUC7L3 BYSL SF3A3
